Source: Rummagene, which extracts columns of genes from supplementary tables. Genes are given as human symbols even where the study used another organism, and not in the table's order.

Genes (5): TNFRSF1A TLR4 ECE1 ADAM17 EEF1AKMT4-ECE2
Column: ijms-23-15504.nxml--Molecules
Caption: using ExTaq polymerase (TaKaRa Bio, Shiga, Japan) was performed with the primers shown in **Table 1**  Primer sequencesTLR4TACETNF-R1ECE-1ECE-2ETARETBR

Paper: PMC9779076
